Gene lists read by software from the paper's tables and supplementary files (Rummagene). Names were converted to human gene symbols, whatever the organism studied; row order is not kept.

Genes (20): CD14 CSF2RA CD5 CLEC9A NCAM1 CD83 THBD PTPRC CD40 MME CSF1R IL3RA CLEC10A CD19 CEACAM8 CD86 XCR1 KIT CD34 CLEC4C
Column: 41375_2025_2579_MOESM1_ESM.pdf-0-Marker

Paper: PMC12310542
